Gene lists read by software from the paper's tables and supplementary files (Rummagene). Names were converted to human gene symbols, whatever the organism studied; row order is not kept.

Genes (52): ABTB3 AGBL4 AGR2 AKAP13 ASTN2 ATP10A ATP6V1A BCHE BECN2 CCDC59 CDH13 CLNK COX7A2 CPSF7 CTNNA2 CTNNA3 CYP39A1 DOCK5 ESYT2 EYA1 FGF9 FRMD4B GATAD1 GRAMD1C HMGB1 HTRA1 INTS10 JAG1 LRP1B MEGF11 MGAT5 MSC MYO16 NAV1 OR4D5 OR6T1 OTUD3 PEBP4 PEX1 PPP2R2B PRKACG SACK1D SERPINB1 SLC25A27 SLC2A10 SLFN5 SOD2 ST18 STMN4 TNFAIP8 UTS2B WWOX
Column: pone.0265625.s004.xlsx-Plan1-Kalenjin
Caption: Oromo, respectively, 297 and 352 genes linked to highly differentiated genomic regions (Fig 3; **S1 Dataset**)  List of the genes associated with the 0.1% most differentiated windows, by comparison, for Kalenjin and Oromo.(XLSX)  Click here for additional data file

Genes (91): ACTR5 ADH7 AGBL4 AHNAK AP5M1 APOF ARHGEF1 BLOC1S5 C16orf95 CCDC102B CD8A CDH13 CDK8 CENPA CEP162 COL4A2 CUX2 CYP39A1 DLC1 DMRTC2 EPHA5 ERBB3 EXOC5 FLI1 FRY GALNT14 GEN1 GLI3 GSTO1 GSTO2 HOOK3 INCENP KLHDC3 KLHL3 KLRG1 L3MBTL3 LHFPL3 LPP LRRC20 LYPD4 MEF2A MEGF10 MITD1 MPHOSPH9 MRAP2 MRPL30 MS4A2 NELL1 NRXN3 PAPOLG PCDHB10 PCDHB11 PCLO PDPR PHF2 PIAS4 PITPNM2 PTK7 PTPRD RAB11FIP5 RNF32 RNF41 RP1L1 RPS19 RRP36 RUNX1 SATB2 SH3BP5 SLC35F6 SMC6 SMYD3 SOD2 SPOCK3 ST3GAL2 STAT2 STMN4 SYN3 TENM2 TNKS2 UGT1A10 UGT1A6 UGT1A7 UGT1A8 UGT1A9 UNC80 VSNL1 WNK2 ZBTB7A ZFHX3 ZNF407 ZNF473
Column: pone.0265625.s004.xlsx-Plan1-Unnamed_2

Genes (65): AGBL4 AGO3 AGPS AMOTL1 ARPC5 CACNA1A CNTN1 COL4A1 COX7A2 COX7C ESYT2 FAM227B FSTL5 GALK2 GPHN GREM2 GTSF1L IFT52 LAMA1 LGALS8 LRRC20 MGMT MPHOSPH8 MRPS6 NAALADL2 NAV2 NFIA NHLRC2 OTOGL P2RX7 PCDHB7 PCDHB8 PEX1 PHACTR3 PPIE PSPC1 PTPRG RBMS3 RGL1 S100B SCD5 SEMA5B SERPINB1 SERPINE2 SLC1A1 SLC30A10 SLC7A8 SLFN5 SNX10 SPATA6L STMN4 SYNE2 SYT16 THSD7B TMEM131 TNFAIP8 TRPC6 UGT1A10 UGT1A6 UGT1A7 UGT1A8 UGT1A9 USP43 XKR5 ZNF407
Column: pone.0265625.s004.xlsx-Plan1-Unnamed_3

Genes (80): AADACL3 AHR ALPK2 ARB2A CACNA2D3 CDH12 CDH18 CEACAM1 CEP295 CFLAR CIC CNFN CNTN4 COL24A1 COL5A2 CSMD3 CTBP2 CYBRD1 CYP7B1 EPHA3 GABRG3 GREB1 GRM7 KCNE4 KCNS3 KIDINS220 KIF15 LITAF LOXHD1 LTBP1 LYN MMP16 MUC16 MYEF2 NEDD9 NHSL1 PCDHA1 PCDHA10 PCDHA11 PCDHA12 PCDHA13 PCDHA2 PCDHA3 PCDHA4 PCDHA5 PCDHA6 PCDHA7 PCDHA8 PCDHA9 PCDHAC1 PCDHAC2 PDE11A PHACTR1 PHLDB2 PLCB4 PLCXD2 PRKD1 PRLR PXDNL RFX6 RNF180 RPS6KA2 RUNX1T1 SLC11A2 SLC23A2 SLC3A2 SLC7A2 SORCS2 SP2 SPRR5 STK40 SUDS3 TGM4 TGM7 TMEM123 TMEM131 VCAM1 WNT5A ZBTB20 ZNF211
Column: pone.0265625.s004.xlsx-Plan1-Oromo

Genes (90): ACKR1 ADAMTSL3 AKAP6 ALMS1 ANKRD13D ANKRD45 ANTXR1 ASCC3 BNC2 CACNB4 CADM3 CALM2 CAPZA2 CCSER2 CD300LD CD79A CDK2AP1 CDYL2 CEP162 CPNE4 CSMD1 CSTPP1 DACH1 DIS3L2 DLC1 DMRTC2 DOCK2 DPP6 ELF1 EXOC5 EXOC6B FANCA FOXP1 FTO GHRHR GLI3 GSK3B INSYN2B ITGAE ITGAM KANSL1 KCNIP4 L3MBTL3 LYPD4 MAB21L3 MAPT MEF2A MET METTL16 MKRN2 MOXD1 MPI NEK3 NELL2 NRXN2 P2RX5 PCTP PKDREJ PLXNA4 POLD4 PPP3CA PRH1 PRR4 RABGAP1L RACGAP1 RAD9A RBFOX1 RNF32 RPS19 RYR2 SEL1L3 SEMA3E SH3BP5 SLC25A21 SLC9C2 SLCO1B3 SMARCA2 STRBP TAS2R14 TBXAS1 TEF TMTC3 TNRC6B TRAP1 TRPM3 TSGA10 TUB WWOX ZFHX3 ZNF423
Column: pone.0265625.s004.xlsx-Plan1-Unnamed_5

Genes (74): ABCB4 ARB2A CACNB4 CALD1 CALML6 CCDC92 CDCP1 CDH13 CRIP3 CSMD1 CYRIA DAB1 DDX1 DLGAP1 DMRTC2 DNAH11 DNAH9 EXOC4 FPR1 FPR3 GABARAPL1 GALNT14 GSK3B IQSEC1 ITSN1 KANSL1 KCNIP4 KIF1A KLRD1 LBH LRRN2 LY86 LYPD4 LYPD6B MALRD1 MAP3K1 MAPT MDM4 MITD1 MKRN2 MRPL30 MTUS2 NELL2 OGDH OR52A5 PLCG2 POU2F2 RACGAP1 RBFOX1 RIMS1 ROR2 RPS19 SDHC SEMA3E SGCG SLC22A7 SLC25A21 SLC2A5 SLC35A1 SPPL2C SRGAP1 SV2C THSD4 THSD7A TMEM52 TNRC6B TOB2 TSGA10 ZCCHC14 ZNF280D ZNF540 ZNF571 ZNF574 ZNF577
Column: pone.0265625.s004.xlsx-Plan1-Unnamed_6

Paper: PMC9119534
